Gene lists read by software from the paper's tables and supplementary files (Rummagene). Names were converted to human gene symbols, whatever the organism studied; row order is not kept.

Genes (1357): RAP1B, PTER, STARD9, ANXA1, SLC60A1, BCORL1, ZNF721, AGO1, JAK1, RBM27, TOM1, BMPR1A, CD109, DGUOK, HTATIP2, CHMP1B, MPC1, CMTR1, ZNF813, DNMT1, RFTN1, SSR3, MYO1C, ANKRD27, ZC3HAV1, FYN, DPY19L4, DCAF8, NSRP1, COMMD1, ZNF347, CD320, NDUFAF7, UBE2W, WWOX, KCTD9, AFDN, SP1, RNF216, MAEA, VAPB, SND1, SPINDOC, NMRK1, PELO, RANGAP1, TNPO1, AKAP1, CELF1, ZNF429, SLC68A1, STRN, MCCC1, RBM19, TUT4, IREB2, SPDYE3, TADA3, PDZD11, MYO15B, CERK, DNM2, ZNF500, SIRT7, FEZ1, AMIGO2, SPNS1, NSUN4, FDPS, ATXN10, SLC22A23, THRAP3, SH2B3, NDUFS2, SNAPC1, RDX, TMEM263, NIPAL3, TFB1M, HEXIM1, BCKDHB, BASP1, WBP2, ZHX2, PLEKHA3, MRPL12, CACUL1, FTSJ3, TMBIM1, GPRIN3, ARID3B, MMS19, FANCM, HSD17B7, CDK5RAP1, PTPRA, FAM124A, CCNT1, SLC39A6, KDM5B, EHD4, CYB5R1, NOP2, ESRP2, PRKD2, SPSB3, PLXND1, EVI5L, SNRNP35, AEN, CSE1L, ITPR1, TMEM167B, TFAP4, SHMT1, PRRC1, ARHGAP26, ZCCHC10, GLCCI1, SEC24D, PRKCA, CEP104, NDUFS1, EML2, COX19, STX12, POC1A, RPS6KA1, WAPL, TEX9, PRPSAP1, RANBP10, ZBED6, ACTR3, TESK2, NEURL4, ANKLE2, DCAF13, ZBTB2, SIPA1L3, ICE2, ZC3HC1, FUBP1, TM2D1, SNUPN, RIDA, PLEKHG6, ALG13, KDM2A, ARGLU1, CWF19L2, UMPS, ANK3, TMEM131, LARP1, SETD1B, MGAT5, GPR108, RPL11, LRRC8C, AUTS2, LMTK1, LRPAP1, CFAP68, AP3D1, SPTAN1, EXD3, PEX11B, EFL1, RBCK1, USO1, KLHL42, EMC2, GID8, RAB11A, MIOS, GALNS, FBXO42, SLC25A24, TSPAN33, GABPB2, SIPA1L1, PECR, MCEE, PLOD1, UGDH, ANXA11, IKZF2, FBXO28, BZW2, TOX, TPCN2, MED27, DSTN, ARL6IP5, SATB1, ZNF433, DPF2, CLN6, RLF, SLC35F5, SPRYD7, ARIH1, NUDT21, TFCP2, KAT8, TOX4, ARL14EP, SMG6, GATB, SERINC1, SLC25A37, UBE2Q2, IQSEC1, USP31, LRIG2, PSMD12, SGF29, GID4, COA4, TXNDC16, PNKP, GBA2, ATG10, ACOX1, KLK1, NEK9, SLC25A32, GNG7, ALS2, GDE1, CCSER2, P4HB, ZNF148, TCERG1, RMI1, HOOK2, NIPSNAP1, MRPL53, IRF2BP2, SUGP2, COLQ, C2orf69, INTS4, DOCK9, ZNF510, IGF1R, XPO4, EMC10, STOML1, SLC25A44, PRPF4, PNPLA2, CDKAL1, GTF2IRD1, SAE1, NUBPL, DNAJC2, ADD1, ASB1, PNPLA6, UBE2C, USF1, STRIP1, VIPR1, XKR6, PACS1, PURB, FBXL6, MIGA1, ARHGAP35, GP1BA, AP2M1, EIF2B1, ETNK1, CREBBP, YWHAZ, SUPT6H, CBLB, ZDHHC3, MMADHC, EFR3A, MAML2, U2AF1L4, PLD3, RGS5, CRTC2, DNAJC19, MCPH1, VPS33A, CLPTM1, TMEM216, RTL10, FAM156A, CFAP97, VPS13A, BMAL2, ZNF816, YTHDF1, PTGES2, LDHA, SNX29, TPST1, NCSTN, TAF5L, VN1R1, MRTO4, AP4M1, TCF7, CFAP20, TSPAN5, CMTM8, MRPL39, MTA3, MAN1A1, METTL17, HMGN1, MAP3K4, PSMB1, PIK3R4, UBA52, NIPA2, PIGQ, ABHD11, APAF1, POU2F1, ELF1, NFX1, MKLN1, SH3PXD2A, SLC16A1, PXMP4, MYO9B, SLCO3A1, EXOC2, DPAGT1, COX7A2L, RNF175, MTHFSD, SLC25A26, MYSM1, ROGDI, RPS11, AGBL5, COTL1, PTPN2, SRP72, UBE2G1, ACAD10, AKAP19, DCP2, STAU2, ACIN1, PCYOX1L, DDX31, MRPS25, ABCC6, PTP4A2, PRKCI, TSC1, TRAPPC6B, ATG7, POMK, REXO1, HEBP2, C1QL3, ZNF626, CCDC69, ADPRS, FAF1, PITPNC1, DPY19L1, GSE1, E2F3, SRRT, MFHAS1, PIK3R2, LIMS1, ITPA, ARL4A, PER1, COX8A, STK32C, HIRA, NEMF, IDH1, HSPA9, JMJD1C, EMSY, EYA3, TAGLN2, KMT5B, RAD50, SEC61A2, NEU3, C12orf75, DHX35, DAGLB, PPP2R1A, BBS10, POLR1F, SETD5, SNRPD1, ZNF766, HSP90B1, PKN1, SF3A2, CRKL, FRMD4A, SLC4A8, PHAX, RFC2, PPP2R2D, MTHFD2, RPS24, ZNF213, TAMM41, BOD1L1, SLC2A4RG, NOTCH1, ZNF791, ETFB, COX10, CTR9, MMP25, CBX1, ACSF2, NAT9, ARL16, EXOSC9, ZC3H7A, HNRNPUL1, ANKS3, KCNQ3, E2F1, TIMM29, FMNL3, EHD1, CRYL1, SELENOW, BTBD10, SVIP, PEX7, CYRIB, TULP3, GKAP1, ASCC3, SIK3, CHTOP, PEX14, RASSF3, LONRF1, DGKD, SURF4, PATJ, ARFRP1, PSMA4, ALDH3A2, MAP2K1, NOL6, HNRNPUL2, NOL10, RTCB, EXOSC6, ZNF669, ZER1, GGCT, ENDOV, ZNF786, TRIP12, MED13L, MAP2K5, DDX18, TRIP6, CASTOR2, PUM1, EIF3D, DROSHA, HNRNPK, ZNF710, WDR3, NIP7, SAMHD1, ATRX, UBAC1, EIF2AK2, FOXP1, GNAQ, SESN2, PIGM, TATDN2, ZNF708, NFRKB, FAAP100, TET3, VKORC1, NR3C1, ZNF674, ATP9B, BTBD6, SAFB, ACOT7, ABI1, CSDE1, TSLIG1, PCBP2, ATF5, RPL22, HDGFL3, ZNF684, ADAM10, ZDHHC6, RBM28, ZDHHC5, PTAFR, NID2, TPR, G6PD, MTHFD1, HACL1, RNASET2, DHRS13, RAB27A, RSF1, DHX15, GTF3C5, DCAF11, BTRC, TGS1, ANKRD16, KANSL3, SEC23IP, PDIA5, ARHGAP32, TVP23C-CDRT4, SCAF8, DDRGK1, MINK1, ARPC2, CNOT4, KLF8, ETV5, PGM1, USP4, SCNN1D, DDX42, TBC1D9B, CUL4A, COL18A1, MOSMO, CWC15, TNFAIP2, ABHD3, PPP1R14B, IQGAP2, PGM2L1, USP47, SGO1, CLDN15, USP20, WBP11, IL10RB, CIBAR1, ZNF277, RABGEF1, CSNK1G2, TIMM44, SLC4A7, PTPDC1, FAM222B, TMEM131L, DAZAP1, IMMP2L, U2AF2, GNAS, STXBP4, AHCTF1, SNX27, RPAP1, HS3ST3B1, PRR14L, ATP5PO, MAPK3, BCAS3, DUSP18, PSMD2, KDM4C, THG1L, PNPT1, USP22, SKIC3, TTC39C, NPEPPS, PIP4K2A, ITPR2, POLR2A, TACC3, LRBA, UBE2E2, LAG3, MCFD2, DHTKD1, AEBP2, RNF145, SNTB1, MCRIP2, KIAA1328, TMEM205, SLC19A2, DAPK1, MORF4L1, SMC5, ZDHHC14, MKRN2, MORC3, LETM1, ARHGAP19, ATXN2L, EFHD2, NUMB, FAM177A1, ZC3H8, ACTN1, MREG, MROH1, TATDN1, HBS1L, ERN1, MDN1, PCNX4, CMAS, HECTD4, ACTR1B, EFNA5, SIDT2, TBCA, PPP4R1, IRF2, AZIN1, NUDT3, GPATCH2, URB1, CDYL, SMURF1, NRIP1, ILKAP, PPCS, GUSB, TES, MAP3K3, CSTF3, CD58, RAD21, CDC123, DOK3, ADAMTS10, PRPSAP2, CAMKMT, PCGF3, B3GLCT, METTL22, H2AZ2, SEL1L3, ZNF239, SYNGR1, FBXO2, NR2C2, SMG5, HEATR1, MMAB, APH1B, LMBRD1, CELF2, MAP4K4, HEATR3, TRIM36, ZNF440, ALG5, MEST, CDK14, UBN1, QRICH2, TEPSIN, STK17B, MRM2, TTC9C, SAR1A, VPS4A, STX8, SRSF10, KIAA0232, TRIM33, SMARCA5, MINDY2, DISP1, SLC23A2, API5, ZNF787, CDK5, SLC38A1, TSLIG3C, LUZP1, STYX, RANBP6, HK2, SETD2, GFPT1, RFXANK, ATIC, RPS10, DHRSX, NCAPD2, RNF185, AP1S2, CDK13, FAAP24, GIT2, CHST7, UBE2S, FARS2, PRDX3, SETD9, EIF4G3, INTS6, RPL26L1, ENDOD1, NMI, SLC43A3, VAMP1, OSBPL10, ZFAND6, ST6GAL1, CHRNB1, ATXN1, SLC12A9, LRRFIP1, NAA25, KANK1, EMP3, DDX28, UQCR11, SKIC8, TIMELESS, NCOA3, DTD1, ST3GAL6, DCUN1D1, NUP160, ANAPC7, NUP35, WDR55, ZNF417, MRPL30, CEP78, SFMBT2, PLA2G15, WDR4, SCAF11, METAP2, NT5C2, HIBADH, ATXN7L1, PWP1, AMD1, ROMO1, TNRC6C, RNF144A, ZNF486, IKBKB, MAP2K4, SLIRP, HS6ST1, RNF111, UBTD2, CTNNAL1, EXT1, CLK4, JPT2, PSAP, NQO2, GSK3B, SUN1, NFKBIB, FAHD1, ACADS, TOP3B, IFT43, NIPA1, CNN2, C4orf33, GPM6B, AXIN1, MTFMT, PMS1, GDAP1, RILPL2, ZNF222, ALDH1L2, MRPL9, EIF4EBP1, ZMYM2, KIF13A, HSPA8, POLG2, XBP1, PLEKHJ1, AKAP13, CLASP2, CLP1, GNPTAB, CTPS1, TIA1, PTBP2, EIF4EBP2, UBQLN4, HECTD1, TENT2, MYO1D, THOC5, DYNLT2B, GTF2A1, ZNF75A, NT5C3A, ASPSCR1, RCC1L, PDLIM5, ATG13, HAPLN3, MLLT10, PIGK, TIGAR, ARID2, QKI, MRPL42, RPA2, LSM7, JAZF1, TRIM21, CDK19, FRYL, TUFM, CCNC, DDX59, PSMA2, PRKACB, AGAP1, SECISBP2L, ID3, GFM2, KMT2A, RASGRF2, CPLANE1, STK25, SLC2A13, UBR2, RSRC2, NCAPG2, HPS5, KIAA1958, CAPN10, POLR1D, CHST11, SKI, COMMD10, CBR1, AMN, SP110, RNF20, ACAA1, NOL4L, ELOC, UBE2V2, FNDC3B, BTN2A1, VPS35, ZBTB41, HNRNPA2B1, OSBPL3, CEP70, CDC37L1, VPS33B, CTU2, UQCC1, BCAT1, CHCHD4, WRNIP1, UBAC2, CAND1, ZFYVE28, WDCP, GEMIN6, FOS, CCDC3, PRR5, ZSWIM8, RPS5, SLC25A42, C14orf93, BCAR3, AAGAB, ARG2, USP1, HDLBP, SAP30BP, RPS3, ANGEL2, GCLM, KAT5, ZNF444, RPS23, NSD2, SMG7, ITFG2, ESRRA, CHD9, ARID3A, WDR90, OCEL1, GOLGA2, TSSC4, ATP6V0A2, PPP1R26, AHCYL2, BIRC6, MTIF2, ATP6V0E1, SMARCC1, TULP4, CAMKK1, TOMM70, TOMM7, ELK4, NCOA2, SCO1, CNOT1, SNRNP48, PPWD1, ASB13, HNRNPU, ADIPOR2, TSC22D2, NUDT13, GALNT7, RAB6A, ZNF79, YWHAQ, IPO8, RAPGEF6, ARHGAP12, ZSCAN26, ADAMTS14, KLC1, R3HDM4, EIF2AK1, PHF14, YWHAG, ZNF138, TRDMT1, PSMG3, ADPGK, H2AJ, ACTMAP, POLD3, STRN3, GATAD2B, TERF2IP, YBX3, ZNF552, P2RX4, CTDSPL2, SLC33A1, NKAPD1, SLC25A10, SUPT5H, SLC44A2, FXYD5, EXOSC3, CDK8, IGFLR1, LRRC61, NUS1, MANBA, RALGAPA2, ARHGEF7, RAB35, FAM193B, STK24, SLC49A3, MSH2, C1orf52, GMFB, DCAF1, EPS15, VAMP4, DOT1L, DDX49, INO80D, IMPA2, GTPBP10, BPTF, PPM1K, ANXA6, TAF10, CCNY, JOSD1, B4GALT3, PDGFD, UBE2D3, TMEM248, SRRD, FBP1, BCL11B, PSMC5, STRAP, ZNF652, OPA1, PTBP1, TMTC4, MFSD6, ZEB1, A2M, ITCH, TPI1, CNIH4, MAVS, ZNF836, DIXDC1, APLP2, SLC35E4, LMAN2, IQCB1, MBP, PIGL, ERCC4, HMBOX1, ENTPD7, C9orf72, FCHSD2, ZDHHC2, RRS1, PLEKHA1, ATE1, DESI2, ELP4, UBAP2, PXK, CDC42SE2, DMXL1, DIP2A, CNST, MTREX, UBE2G2, INTS1, AP2B1, PHYKPL, ALG6, SLC9A6, PRCP, PSME4, RNPEP, CHSY1, WDSUB1, GAN, MCUR1, DDX52, KCMF1, PAK1, ATF1, SREBF2, TUBE1, RFC1, NIPSNAP2, ZPR1, XRCC6, PLCB1, SNX25, TMEM161A, PFDN5, TDRKH, CNOT2, BAG1, RPL7, KCTD13, RNF31, RAB12, PYROXD1, CYB5R4, ZNF16, ATOSA, BRAP, MGA, NR1D2, PARL, ZNF384, DENND4C, DAP, MARK2, SEC62, ANKRD26, ARRDC3, CTBP2, CSRNP1, DDX17, LAMTOR3, CCDC14, RMDN1, BRD1, CLEC11A, NDEL1, TMEM143, CERS4, CALCOCO2, LEAP2, ZSWIM6, ACTR8, URGCP, SDHB, KIAA0040, FAM76A, WDR19, FAM131A, LRRC37B, HAX1, ANO6, MNAT1, FUNDC2, CRTAP, NASP, USP42, SLC35B2, TPRKB, USP30, PGAM5, ARID1B, HDAC2, CREB1, RBM17, BICD1, IVD, UFD1, PIAS2, VPS39, MYO9A, C12orf57, GRIN2D, PLPP1, PAQR7, ZNF443, UBE3B, ATP8A1, MAPDA, MBD2, GEMIN7, TAF4B, MTMR3, SEH1L, RAD23B, OSTM1, MTHFD1L, VIM, OSBPL11, TPP2, TMCC1, PPM1L, USP32, UGCG, TTC7A, CDS2, GPBP1L1, TCOF1, RAB3GAP2, FTSJ1, UTRN, RELL1, DNAJC5, CASP8AP2, MBNL2, GIGYF1, MCM3, KCNK6, CNNM4, MTA1, STON2, SLC25A25, SPP1, BCR, CCDC91, IFIT3, CACYBP, SPIB, ZNF274, ERCC6L2, TMX4, FBXO34, AVL9, WNK1, PER3, ING5, COA1, PHKB, PCM1, ZNRF1, PHTF2, TMEM106B, TRAPPC9, TAF3, ARHGAP17, LRP2BP, SOS1, NOXA1, MIIP, CSNK2A1, PTGR1, NFATC2IP, ZSCAN32, RAB11FIP1, MED21, OXCT1, FAM117B, SRFBP1, BRD3, RARS1, USP14, CCDC137, DDX6, CCDC77, OTUB1, DMXL2, PLCD3, TIPE1, FAM219A, ERGIC3, SRBD1, SMAD7, DEK, PPHLN1, AKIRIN1, HELZ, ENOSF1, IL4R, TOP2B, TAF7, CD164, TIMM17A, PEDS1, VDAC3, ZDHHC17, BLOC1S4, HDAC6, DNAJC17, MSI2, NCK2, BCL9L, C12orf76, UQCC6, VOPP1, ZNF644, KDM4B, TBC1D20, CCT2, VPS13B, NDUFV1, RAB3IP, MAP3K11, BCAS4, SELENOK, TNFAIP1, VCL, TNRC6A, SEL1L, ARL8B, MAPKAP1, STARD3NL, ZFPL1, FHIP2A, EIF4E, TFDP1, LPP, TMED2, NCEH1, KLHL17, CTIF, MTERF3, PSMB7, CARMIL1, ZNF717, HAPSTR1, MSRA, TCF4, TICAM1, TMEM9, MADD, GOLPH3L, PSMC4, BRD4, BRPF3, SH3GLB1, EAPP, LITAF, LPIN2, UTP25, YJU2, ZNF580, MAP2K7, RABGGTA, POMT1, CARD11, TRAPPC13, PHF2, OPA3, PAIP2, ELP6, IST1, CTSD, HCST, YIF1A, NBN, ZNF236, RAB5A, ZNF860, DYM, PPP1R12A, TSR3, ISCA1, MITD1, SFSWAP, EIF4B, ZNF598, RBM43, UBE3D, ITFG1, PACRGL, HINFP, MRPL4, CMTR2, SACK1D, ZCCHC2, ANKRD28, ZNF43, FBXO21, C1GALT1, SCMH1, KCNAB2, SETD4, FOCAD, TFPI2, LPCAT3, UBC, FAR1, SHPK, TMEM87B, CRCP, GMCL1, ZBTB25, ATMIN, ITPKC, ADIRF
Column: 41467_2024_48282_MOESM3_ESM.xlsx-fig3b-gene

Genes (7): PAX2, WT1, SYNPO, NPHS1, NPHS2, TOB1, BTG2
Column: 41467_2024_48282_MOESM3_ESM.xlsx-Fig5f-P_ALUE

Genes (1752): SNCG, LY6H, ANKRD11, NRIP1, PTN, NLGN4X, NFIB, COL3A1, NQO1, RAB34, SRRD, FYB2, SGO2, B3GALT1, DCAF7, RAC3, SAPCD2, HMGA1, SPART, BTNL9, AFP, UBE2S, SPP1, EEF1A1, LGALS2, CYP26C1, STPG3, ATP1A2, VCX2, HSD17B2, ZNF620, EBF1, GZMK, ANK1, MSX1, TUBA1B, TARS1, COL4A2, GPC4, RFX4, SACK1D, CKS2, MCM6, LOXL1, TNNI3, RRP36, S100A10, KIFC1, PIF1, ZNF575, LIPA, NME4, MECOM, GLTP, TNFAIP6, RBM46, MFAP4, JPH1, ANKRD33B, MPPED2, ST8SIA4, CORO2A, ID1, IFI44, TRIML2, FAU, HMGCR, DSEL, DCN, CXCR4, COL5A1, BASP1, RHOBTB3, ARHGAP22, SFRP1, PCDH9, ACTG1, TOMM40, SRSF7, PIM1, BMP4, MMP24, CYP1B1, CDK2AP1, OLIG3, DHRS3, SMIM3, AMER2, RPL23A, COA3, GALNT15, RTN4, ELMOD1, GFRA1, FLG, GPM6B, FGF19, NBR1, ESYT2, ATP6V0B, AURKA, COL15A1, VCX3A, BTG2, RBM14, DZANK1, RPL18, GABRA2, CCDC169, FOS, PEA15, SNAI2, SCUBE3, STC2, RACGAP1, HAPLN1, ZFHX3, GRK7, FBN1, ROR1, VSIG10, ARHGDIB, FZD2, RRS1, NMRK2, VWA1, APLN, CCNA2, TAGLN, SH3TC1, H1-1, MFAP5, MIDN, NTS, BCAS3, FAM162A, RHOJ, MMRN1, TSPAN19, STMN4, H2BC15, CTSS, CYTL1, SYT15, PUS1, CDKN2A, WDR77, OGN, PDP1, AKAP12, PDE11A, MXRA5, RIPOR2, FADS2, RPS27A, MMP17, MDM2, GRHL1, BNIP3, MAF, RHOB, DESI2, DLX5, HNRNPDL, FOXC1, KANK4, LUM, FEZF1, SRSF2, MGAT4C, ATAD2, PUDP, PLAAT4, DHCR24, ST14, TMT1A, NXPE3, SLC51A, MYCN, ANXA2, LRRC8A, CDH6, PPIA, FOXG1, MIMS2, CCN2, ATOH1, CNTFR, EIF6, DAPK1, LYLDT1, MRPL1, CCNO, KAZN, CT83, DNAAF6, INPP4B, STUB1, CXCL1, PLEKHH3, MAP4K4, TBX10, HMX2, PATJ, ID2, MSH6, CLDN4, FTSJ3, CCNE1, NEK2, POLA1, DDIT4, DLX2, EDN1, CENPF, DLC1, DAB1, LCP1, STXBP6, MYO3B, CFHR1, CDKN2B, CREBRF, NANOG, VCAN, OR3A2, HIPK2, CHCHD2, NLGN4Y, RAB15, INHBA, PBDC1, NTRK2, TAGLN3, RNF26, SMPDL3B, P3H2, ZBTB20, MYBL2, CDKN1A, EMILIN1, CEBPZOS, PIPOX, AP1M2, SPOCK1, FILIP1L, CFH, APOD, GPR37, IDH1, TRDN, RSPO1, RPS4Y1, GTSE1, ANKRD62, ITGA1, PIMREG, CLDN6, KISS1, PRPH, RPS4X, ZYX, JADE1, CDC42EP5, MAP2, PLP1, KCNJ2, RNF222, PSME3, CSTB, GNG11, RPL12, IGFBP3, MORN3, RPS15A, CALD1, LEPROT, CEND1, PDGFA, FGF9, SPRY1, ZWINT, KHDC1L, HACD1, HMGCS1, TMSB4Y, PCSK9, KCNK12, NES, ATF3, S100A6, PAX7, MYL7, CLMB, SIPA1L2, ARC, CCDC80, PPP1R17, TNRC6C, CEP290, GASK1B, TPBG, GAS1, WDR1, TMEM106B, AMOTL2, ADAM12, CBR3, MYOCD, COL2A1, FEZ1, ARX, SCUBE1, IGFBP2, MAB21L2, OLFML3, SELENOW, DBI, RASGRF2, MTLN, MCTP1, MYL4, PENK, CCDC170, BCOR, CDC6, CALM2, COTL1, DACT1, INHBE, RPL7, MIXL1, CASP4, INCENP, TAC1, MYLIP, MLLT11, NTM, ABCA5, G0S2, EIF5, JADE2, HSPA5, LHX9, CD2, CLMP, PPP1R14C, CDC20, KLF6, KIF14, CEP85L, ALPK3, VGF, DDX21, MAPK10, PTHLH, SPHK1, GDF15, MRPL32, FOXM1, GAD1, PALM3, SFRP4, TTN, HAS3, POU2F2, C11orf96, TUBA1C, CDH13, NPPC, DUSP8, CAVIN3, HOXD1, ZBTB16, UNCX, BAZ1A, RND1, NODAL, PRNP, FOXH1, LRRC75A, EFEMP2, CNTNAP2, ABCG8, DLL1, TNC, POU3F1, LEFTY2, RPRML, OR8H1, MAT2A, PSMB5, ANK2, H2AX, UPP1, TMSB10, GADD45G, TUBB2B, MCM5, RPS12, EIF4G2, MARCKSL1, AREG, ITGA3, NPAS4, SALL3, PSMA7, MEIOB, DNAJA1, NPY, SLC2A1, RTL9, TBL1X, ABCD4, TUBB2A, DLGAP5, NKAIN4, SCN3A, TSHR, DNMT3A, RPL22L1, SOX2, PPEF1, FOXO1, MT1X, SCX, MEPCE, CD99, MRPS18C, BEX2, POLR3H, GCNT4, ASCL1, HPDL, TIMM8B, H2AC6, ZNF208, CITED2, PDGFB, SLC43A2, FLNA, CYCS, PCDH18, PITX2, CD82, TMEM156, MAP1A, PLK2, MT-ND6, RAB3A, HSPA6, CCDC157, SLC1A3, H1-4, RPS7, SLC39A4, DDX39A, SGPP2, CCDC144A, GOLGB1, NTN5, TNNT2, ARHGDIA, HSPA8, RND3, HMCN2, IRX1, SYNJ2, MINAR2, APELA, LGALS14, TLX3, KLF7, CENPE, SLBP, DEPDC1, TMEM97, C1QBP, MMP10, PHF19, H2AJ, CTSF, AADACL3, DDX3X, ELAPOR1, HIRA, CRHBP, CCAR1, RPL32, PLA2G3, NMU, REXO2, DLX1, DKK2, PLPP2, PMEL, HEY1, BGN, TCHH, CDKN1C, KLHDC7A, MTA3, NET1, ALDH1L1, PDE4B, ARL17A, NEFL, HBA1, IMP3, SAMD11, NOLC1, ATP6V1G1, BID, ATP9B, EIF1AY, TNIK, STN1, SEMA3E, PRAM1, PLEKHD1, SLC16A3, GPR155, PCDH11X, HMOX1, RRM2B, CDK12, FAM167A, NDUFB11, MPP1, ERBB2, CHD7, CLU, NOD2, IDI1, DHX37, AFF3, ARHGAP11A, SNRPN, KCNMB1, GADD45A, PRRX1, PECAM1, LRRC61, TCF7L1, TLCD4-RWDD3, NME1, MRPL15, MT1M, FERMT1, SYNGR1, SOX15, SAFB, XKR4, MRPL20, SLC6A1, E2F1, DAPP1, PGM1, MTHFD2, NACA, LHX2, TRH, MAGEA4, HOXB2, HSPA1A, FAM89A, HMGN2, CCK, TMEM88, SOCS3, TCEAL8, EMX1, MYL6, SLC7A11, HERC5, ADRB1, CYREN, C1QTNF3, PPP1R14B, FBXO32, PCDH19, PMAIP1, NEDD9, PPAN, CNN1, LEMD1, CLUH, SPRY4, PLEKHO1, PRKAR1B, VIM, CST3, TXNIP, RPL29, ITPRIPL2, CCNF, TPM1, BMP2, LDB2, A2M, ASNS, B3GALT2, TNMD, FAM199X, RRP12, ANGPT2, ZNF503, GPR143, CAVIN1, CCBE1, PCDH17, H3-3A, PLEKHA5, FBXO5, SLFN11, BST2, UBTF, ADGRL4, BUB3, C19orf85, ZDHHC22, TSPAN10, ADI1, SOST, DGKB, TMEM158, FST, FABP3, IRX2, HES5, PEG3, SLC3A2, CER1, RPGR, FGF3, MAP3K20, UTP20, FBRSL1, VIL1, NR1I3, LMOD3, PKDCC, RBBP7, NKX2-8, CCR6, GRIN3A, GPC3, RBPMS2, RPL26, DNAJC2, DUT, ZBED3, EEF1D, CTXN1, TMEM41A, MAFB, TCF23, SMOC1, BTBD17, IFFO2, BCLAF1, PHF23, RTP1, CCDC141, KPNA2, TFAP2C, TRIM52, SLC30A2, ECM1, CDK4, APOBEC3A, COL4A1, P4HA1, SHMT2, GARIN1B, CH25H, ACTA1, TGFB1I1, MAB21L1, NR2F2, EZH2, LAMC2, PAX8, NLRP1, TUBA3D, THEM4, RASGRP2, RSPO3, SHPRH, EDNRB, INSIG1, CBR1, ARMC6, CCN1, ERAP2, PEG10, BTG1, LIMS2, SOWAHC, ESAM, RPS20, LIMCH1, ID4, PRICKLE1, POU3F3, POLR3G, FGF1, INAVA, MEIS1, SF1, SPATS2L, TPM4, TANGO6, MYL9, COL23A1, POU3F4, DIRAS3, FTL, DCTPP1, BEX3, ZNF729, SRGAP1, DOK5, COL22A1, ART4, ARFGAP2, PPRC1, CCT2, NEFH, FAT3, IFIT2, DHX33, SQSTM1, ANXA3, DUSP2, LIX1, GLIPR1L1, STOX2, DNAJC7, FOXP2, ARRB1, CSAD, SRM, NASP, NUPR1, NQO2, CLC, WNT7B, SNRNP25, UTF1, GPR87, GNA14, CREB5, HLA-DRA, EDN3, HNRNPA3, RGS16, MEGF9, APOC1, NKAPL, SLC1A5, PCDHB9, GTF3C6, PDLIM1, AMER3, MRPL27, PKIB, AURKB, SEMA3A, MSMO1, FOSL1, NUCLEOLIN, TPT1, PHLPP1, BEX4, NUAK2, CDCA3, VCL, PGPEP1, PRSS23, FRZB, IGFBP6, LMNA, TGFBI, CDK1, MRPS12, VRTN, COPS9, RPL39L, DTL, CR1L, IL7R, COL1A2, SEMA6D, H3-3B, KIF5C, THSD7A, TMEM47, CPA4, CKAP2, CACNG8, GLT6D1, MYH9, CAV2, PTX3, OAS1, PDLIM7, TIMP4, SIX3, NEXN, LRAT, CCDC152, MT1E, LRP2, CCSAP, CDKN3, SLTM, GPR12, HEY2, DPEP3, ZNF521, CRIPTO, PAX6, TSR1, GINS2, TRIM55, GRM4, TXLNG, AIMP2, TMEM233, IFITM1, FDPS, ARHGEF5, SORBS2, NNMT, SOCS2, RPRM, CDCA2, SLC38A5, CSRP1, DNAJC22, OLFM3, EGLN3, POP7, CHST9, EVA1B, DMRTA2, THBS2, SDC1, ONECUT1, DCC, GADD45B, ID3, TPX2, ARMC3, CAV1, LINGO1, MRTO4, SKIL, OPTN, PMEPA1, RPS3, SESN1, TLCD1, FIBIN, VLDLR, ERG28, KPNB1, JHY, ZNF850, COL6A2, PLPP1, LIN28A, FBN2, GATAD2A, ARHGEF39, NKX1-2, DHRS2, MATN3, LSS, SIX1, ZFP36L2, ITGA11, RACK1, RGCC, SPEN, CDC42EP2, PATZ1, SLC14A2, ZFP36L1, PRELP, HMMR, ALG14, DDIT3, MT2A, LTBP1, SLC7A5, CABP4, ADM, UQCC3, NPTX1, IFIT3, NDE1, FHL3, FOXB1, MAPT, PNP, NKX6-2, PAX5, GPATCH4, MAFG, NDC80, DBNDD1, TSPO, RPL8, LRRC17, HMGN3, ANKRD1, CENPVL3, JTB, BCL11A, ZIC4, NRP2, BAG2, RAB4B, NECTIN4, DUSP4, FZD7, NR6A1, CDH2, TERF1, ALCAM, FRAT2, SLC26A4, DPF1, GJA1, FGF10, COL5A2, AP1S2, NEFM, SUPT6H, PRR11, STMND1, HLA-C, PAX3, ZFHX4, CCKBR, MMP2, BATF3, NPPB, KCNMA1, LRRN4CL, EFNB1, PMP22, STMN2, ASS1, TIMCC, SRSF3, TOP2A, IER2, SLC22A11, CST1, SQOR, MRPL37, EIF1AX, KRT7, TBX2, BMP7, CIMIP2C, SNAPC1, PLK1, STRIT1, TTC3, TEAD4, USP9X, CFL1, ZFP57, CUBN, CCL2, ARHGAP20, METRN, TTYH1, LYRM9, SSBP1, MDFI, GAL, ZEB1, GBX2, MYC, MVD, OCIAD2, AQP3, BCDIN3D, DDB2, PLA2G4C, RAB29, FHL2, PHLDA2, TXNRD2, NOP16, BOC, SULF1, DNAH2, IDS, ANXA1, FADS1, SNAI1, ODC1, QPCT, FOSB, AR, RPS27L, CALB2, AHNAK, TCEAL5, INSM1, HYLS1, ACTG2, MAP3K7CL, RPSA, BORCS7, GDF3, CRYBA4, GCLM, CLIC3, RGN, DIPK1C, ICA1L, KIF1A, PPP1R15A, EPCAM, RAI14, LCE1E, FABP5, MDN1, ALDH1A1, PRDX6, CDH11, ASPM, PHLDA3, CD44, CKAP5, RBM3, FABP7, RPL15, LRRN1, ARL6IP1, OAF, PDE1C, SERPINB7, CUZD1, ACSS2, CTCF, MYCT1, GSTP1, GYPC, BEX1, TPM2, G2E3, LYAR, TGFB1, DUSP6, MINDY1, HNRNPM, FGF13, DKK1, ADIRF, CTCFL, PVALB, LPL, RBM25, TGM2, FTH1, CHAC1, KIF4A, SOX9, FRG2C, RPL10, GARIN5A, JAZF1, PGM2L1, SYTL2, SERF2, STC1, CFAP95, TCIM, FAM20A, DAXX, EMX2, ATF5, NOP10, DSG3, BDNF, GREM1, KDR, LITAF, TMSB4X, ADAMTS18, ADAMTS1, BMP5, TUBB4B, ITGB5, CKB, ARL4C, SMC1A, TP53, IER3, DHCR7, CYP26A1, FABP4, HTR7, SLIT2, LIMA1, PYCR2, BCL2L1, MMP3, ISG15, LGALS1, AUTS2, DLK1, UMPS, PHLPP2, NLRP2, CCL5, EFCC1, LMX1B, LMNB1, ACTB, CHGA, EEF2, HDGFL1, AKAP1, DUOX2, SLC38A1, ABRACL, AMOTL1, SPTSSB, LDLR, SAFB2, SP5, LAMTOR1, EFNA5, FGF8, RPL11, SERPINE2, YWHAB, LY96, UHRF1, EEF1B2, TRIM24, TMEM64, POLR3K, RHOH, MT1G, SLC18A3, SURF2, SFPQ, PES1, SPATA16, WEE1, SYT1, OTX2, FDXR, LEFTY1, PCK2, LRRTM4, ZIC1, RPS5, UCHL1, RAX, PHLDA1, DUSP1, CRYAB, CELF2, SLC28A2, LTBP2, APOE, NR2F1, HSP90AB1, PCDH8, JPT1, NNAT, CDCA8, PAK1IP1, PCDH1, CD70, ADRA2A, TIMM13, RPL9, KLKB1, VCX, SECTM1, CNN2, HBA2, NECTIN3, PITX3, TMA7, NFIA, COL6A3, C10orf90, TNFSF10, YTHDC1, JARID2, UBC, ZIC2, CFAP74, EBF2, TM4SF18, HINT1, CPE, EMG1, MT1H, SREBF1, MCUB, EREG, TIPE1, TUBA1A, PPP1R3B, GAP43, SLC4A1, ADAM10, L1TD1, H2AC11, CRABP1, FN1, CGNL1, DRAXIN, HERPUD1, SPATC1L, NUF2, KLHDC8A, TBCA, MYO1C, SLIRP, TFPI, LGI1, HMGB3, PRTG, HESX1, ARHGEF35, ZNF326, HNRNPC, COPZ2, ACTC1, SCGB3A2, SIT1, C5orf46, TLCD2, NAP1L3, KLHL4, PRDX1, DIAPH2, ATP6V0E1, GOLGA4, MAP6, LAMA4, PAPPA, CDA, HSPA1B, MAB21L4, CNMD, DPEP1, BTF3, EGR1, DPYSL5, CXXC5, KDM5B, H4C3, CNPY1, CXCL5, SYNPO, ITPK1, DSP, GNG13, TUBB, H2AC16, HNRNPU, EIF4EBP1, PKP2, UCP1, EBF3, UBA52, KLF4, S100A4, HES4, TCEAL7, RFX1, ANOS1, KIAA1755, KAT6B, HMGB1, SELENOP, CENPV, TAGLN2, MYSM1, PYDC1, RRM2, P2RY1, ASPA, DYNLL1, THY1, NPW, NKX2-1, RAN, HEMK1, RPS6, NCAM1, STAG2, ABCB5, TRIR, ITGBL1, VGLL3, WFDC2, EIF3A, CRIM1, TOE1, ERICH5, INHBB, BBS9, ENTREP1, MRC1, KCNJ3, FZD5, TWIST1, IFITM2, NCLN, ABHD12B, EIF4G1, CALM1, RPS14, PHACTR2, CALB1, FJX1, RUNX1, HAND1, CYP2S1, SERPINB4, ZCCHC12, CA2, ARID5B, IFIT1, APC2, RPL7A, SLCO3A1, H2BC11, LMO2, MAP1B, MYH14, PCYT2, SHISA9, JUNB, TRIP6, PRDM14, DNTT, TUBB6, ROPN1L, PLAGL1, CLDN11, UTP14A, ITPR2, LHFPL6, FLRT3, RPS28, RPS23, CYB5D2, TFPI2, DNMT3B, ZNF546, POU3F2, GAPDH, GPR176, TTC39C, DST, SAT1, SLC8A3, COCH, MR1, CRABP2, SDCCAG8, SYNCRIP, H1-3, MACROH2A2, ADRM1, C19orf33, DUSP5, COL1A1, POU5F2, SCG5, PRC1, ERBB4, MOB3B, CHAF1A, VPS37B, DTNA, B2M, FGFBP3, EN2, TIMP1, RASL11A, H2AC20, DLL3, CLDN3, SLC16A10, GABRD, ZNF165, FMNL3, HBEGF, PEBP1, HNRNPUL1, HRAS, PALMD, ROBO4, ABI3BP, CDC42EP1, NDUFAF8, MKI67, PCDHB5, PFN1, FOXD3, C6orf141, RABIF, PCDH10, CD96, HTRA1, TIMM44, SRRT, FLNC, LUC7L, MT1F, POLR2G, CYSRT1, PDPN, CENPA, RHBDL2, EPHX1, ADTRP, MRPL12, DAPK3, MGP, RPL19, RPLP0, TSGA13, TNFRSF9, MSX2, ALKAL2, FABP6, RPL3L, POSTN, H2AC12, HRK, BBC3, RAB17, ACAT2, SSTR2, LRRK2, SLC1A2, NUDT8, FCGR2B, TENM2, LRRN3, NECAB1, CLIC1, THBS1, TMEM40, GIMAP4, LRRC58, DRC7, LASP1NB, RGS2, TEK, HNRNPAB, HSPA2, JUN, ELAVL3, EPHA4, LMCD1, H1-10, GLIPR1, PGK1, CD36, RPS26, DDX3Y, S100B, ZNF714, SLC2A3, WARS1, DENND2B, SAMD4A, SCD, SETD7, TCEAL4, EMP3, COL11A1, IQSEC2, C6orf132, PCDH7, MAL, ABCA1, SUCNR1, ZNF541, HNRNPD, NIBAN1, SLC6A17, OPRK1, FOXC2, LPP, KRT17, DNAJC15, PLAC9, KRTAP2-3, MEIS2, SPARC, FEZF2, RPL30, RPL34, SRSF8, CBLN2, MEIS3, ENC1, PRRT2, TEAD2, KCNG1, KNSTRN, RAB13, TP53I11, SEMA6A, COL8A1, LTB, HSP90AA1, SEMA3C, CRIP2, KIF21A, NR3C1, P2RX7, PHLDB2, SOCS1, ETFBKMT, ACTA2, OR52A1, ITM2B, TRIM22, EMD, CNKSR2, TNFRSF19, RBM19, SFN, LGALS3BP, POU5F1, UBE2C, PDE6A, TCP11, GPX3, IGDCC3, BAMBI, B4GALT5, RPL35A, ANKRD2, MEST, GPSM2, IKZF3, KDM6A, RXFP1, KIF11, NETO2, LOXL4, H1-0, INSM2, S100A11, SOX4, EFNB2, ACKR2, ZEB2, PSAT1, MRS2, KIF2C, LSMEM1, WLS, TBPL1, HNRNPA2B1, ARID1B, ZMAT3, KLF5, TNFRSF12A, ARHGEF15, FHL1, PSRC1, SMS, PRDX4, KIF20A, RANBP1, SPIB, CDK6, IFRD1, ARID1A, PCDH15, SERPINE1, NCDN, STAG1, RPL41, NOP14, UQCRH, EZR, VAX1, BAG1, CCND1, LOX, PLS3, ISL1, ONECUT3, LSR, IGFBP7, SQLE, H2AZ1, RGS5, SLC5A6, CTHRC1, DBN1, RPL36AL, BUB1B, C12orf75, ESX1, SACS, RFLNB, SGK1, SLC7A8, HLA-DRB1, CLEC11A, EIF1, MUC19, DIO3, CALR, ELAVL2, SLC15A2, FGF17, TP53BP1, TM4SF1, DMD, IL32, HLA-B, PTCH1, PNPLA3, CTC1, H2AC25, PCNT, ATP5MC1, SOX3, IFI6, ZNF676, ZFAND5, COL12A1, RPL23, TSHZ3, CKAP2L, ATP5MC3, PKNOX1, COL6A1, CASP3, DHRS4, TRIB3, NRDE2, LHX5, IAH1, LIPG, COBL, SERPINB9, FILIP1, SLFN13, CHST2, SLC20A1, TFAP2B, CCNB1, SHISA2, RASD1, GDF5, TP53I3, TMEM63A, SIX6, BAX, GDPD2, ZFHX2, INPP5F, AIF1L, PCP4, EBNA1BP2, NAV1, DPP7, H1-5, NUSAP1, IGFBP5, RPL14, ITM2A, C1orf21, ENPP2, LGALS3, RRP1B, ATAD3B, TCHP, KAT7, SS18L2, H1-2, EMC10, DACH1, RARRES2, CXCL14, YPEL1, TOMM7, HES6, SCRG1, KIF5B, IL21R, PLAAT3, NRK, TGFB2, CD24, ATCAY, HJURP, ITGAV, TAF15, HBG2, NFKBIZ, DDR2, LDHA, PDGFRA, PDGFC, FDFT1, RPS3A, FCER1G, ATP1A4, LYPD1, ZNF649, FASN, PALLD, C1QL4, HES1, RRAD, CDC25A, HSPH1, TIMP3, ISLR, EPHA3, EMP1, KRT18, FOXD1, HES2, SPX, PLCXD3, BHLHE41, SMYD1, KIF23, SESN2, SIVA1, SCG2
Column: 41467_2024_48282_MOESM3_ESM.xlsx-sup_fig2-Column1; 41467_2024_48282_MOESM3_ESM.xlsx-sup_fig2-gene

Paper: PMC11087505
